Paper: PMC5364979
Source: Rummagene, which extracts columns of genes from supplementary tables. Genes are given as human symbols even where the study used another organism, and not in the table's order.

Column: mmr-15-04-1661.nxml--Unnamed_0
Caption: genes were regarded as hub genes. A total of 11 hub genes were identified (**Table III**)  Summary of the 11 hub genesGeneCCNA2CCNB2CDC20CDCA8GTSE1KIF23KIF2CKIF4AMELKTOP2ATPX2
Genes (11): CDC20 KIF23 CCNB2 TOP2A CCNA2 MELK CDCA8 GTSE1 KIF2C TPX2 KIF4A
